Paper: PMC12583710
Gene lists read by software from the paper's tables and supplementary files (Rummagene). Names were converted to human gene symbols, whatever the organism studied; row order is not kept.

Column: 44320_2025_140_MOESM6_ESM.xlsx-Sheet_1_-_EV4_differential_acti-Unnamed_6
Genes (46): OSR2, NFIX, JDP2, FOSL2, THAP1, TGIF1, EBF3, PKNOX1, PKNOX2, NFIC, BATF, EBF1, NEUROD1, ZNF24, NFE2L1, MSC, HAND2, NFE2, NFIB, MYF5, TEAD4, TGIF2LX, GATA2, JUNB, BACH2, BACH1, JUND, NHLH1, MYF6, PBX3, FOSL1, TEAD2, TGIF2, MAFK, MAFA, FOS, TGIF2LY, ZBTB18, ASCL1, NFIA, TEAD3, TWIST1, TFAP4, GATA4, MYOG, BATF3

Column: 44320_2025_140_MOESM7_ESM.xlsx-Sheet_1_-_EV5_differential_acti-Unnamed_6
Genes (77): FEV, FOXC2, MEF2B, ZNF740, NR3C2, SP2, RXRB, ATF7, ZNF148, ELF5, KLF10, PBX2, SP9, CDX1, HOXD13, ETS2, ELK4, RXRG, EGR3, PPARD, NFATC3, CDX4, SP8, FOXF2, KLF11, CREB1, KLF5, ETS1, SOX15, KLF15, ELK1, KLF4, MEF2A, KLF3, THAP11, SOX10, CREM, ELF2, NR3C1, SP1, NR2C2, ZNF384, NFATC4, SP3, KLF14, YY2, NFATC1, KLF6, MAZ, MEF2D, ATF3, GMEB2, ZBTB7A, JUN, NR2F2, VEZF1, MEF2C, SOX9, ELK3, ELF4, SRF, FLI1, ETV3, SOX4, KLF16, FOXD2, KLF2, SP4, ERG, EGR1, IRF1, SOX8, HOXA13, ETV5, EGR4, ATF2, ERF

Column: 44320_2025_140_MOESM8_ESM.xlsx-Sheet_1_-_EV6_differential_acti-Unnamed_6
Genes (34): HAND2, ZNF24, MAFA, FOS, NFIA, LHX6, FOSL1, BATF, HOXB3, NFE2, MAFK, DLX5, POU6F2, PKNOX1, PBX3, JUND, MXI1, TWIST1, MAF, NEUROD1, NFIC, BACH1, JDP2, NFIX, FOSL2, JUNB, MAFG, BATF3, BACH2, HOXA4, NFE2L1, PBX2, SREBF2, ZSCAN4

Column: 44320_2025_140_MOESM13_ESM.xlsx-Sheet_1_-_EV11_differential_act-Unnamed_6
Genes (75): MSC, GATA6, NHLH2, MYOG, BATF, FOSL2, NFIC, BACH1, ETV2, MEIS2, JUNB, GRHL2, IKZF1, MAFK, OSR2, ATF3, TCF7, TCF7L2, HIC2, NFIB, JUN, NFIA, LEF1, HAND2, MYF5, ATF2, MYOD1, TGIF1, MEIS1, BATF3, FOSL1, TBX5, ETV1, GATA5, FERD3L, BACH2, TBX1, SCRT2, JDP2, GABPA, GATA2, TGIF2LY, RUNX1, NHLH1, THAP1, TGIF2LX, PKNOX1, JUND, ZBTB18, NEUROD1, TGIF2, GATA1, NFE2, GATA4, MEIS3, NFE2L1, CREM, FOS, ATOH7, ZNF317, ATF7, CREB1, ETV4, PBX3, PRDM4, MYF6, ZKSCAN1, FIGLA, ASCL1, TFAP4, ZNF341, OSR1, PKNOX2, NFIX, GATA3

Column: 44320_2025_140_MOESM14_ESM.xlsx-Sheet_1_-_EV12_differential_act-Unnamed_6
Genes (109): MAZ, NKX6-3, NR2C2, HOXC11, LHX5, GSX1, HOXB3, ZNF263, HOXB9, HOXD12, SP2, HOXA9, HOXC4, ONECUT1, NR1I3, RXRB, ATF4, ESRRB, HOXA10, PBX2, NKX6-2, HOXD8, PPARD, PAX7, TFDP1, HOXC13, KLF13, HOXB13, SOX14, SP8, TEAD3, NKX6-1, MNX1, E2F7, CDX1, FOXD2, HOXA7, HOXC9, E2F6, KLF15, HOXD11, GSX2, POU4F3, KLF2, KLF10, VAX1, KLF4, HNF1B, PAX6, KLF5, SP9, MEOX2, NR2F2, HOXA6, ARGFX, KLF6, HOXC10, ONECUT3, NR2F1, DLX5, PAX1, OTX2, CDX2, POU4F1, HOXA13, POU6F1, SRY, SP1, BARX2, LMX1B, KLF3, PAX9, RXRG, HOXC8, POU6F2, ALX3, SOX9, DRGX, LBX1, POU4F2, HOXD9, KLF9, KLF16, LMX1A, KLF11, TEAD1, SOX8, E2F8, STAT1, CDX4, HOXB7, ZNF740, KLF14, ESRRA, HOXD10, TEAD2, GSC2, SP3, ONECUT2, HOXD13, VAX2, PBX1, ZNF148, GSC, THRB, RARA, MEOX1, TEAD4, SP4

Column: 44320_2025_140_MOESM15_ESM.xlsx-Sheet_1_-_EV13_differential_act-Unnamed_6
Genes (170): EN2, EVX1, PROP1, JDP2, MAFA, HOXA4, HOXB3, CUX2, DLX5, LMX1A, GBX1, POU4F1, RAX, HOXA2, PAX6, HOXA1, PRRX1, MNX1, PRRX2, STAT3, HOXA5, PAX3, HOXC11, HOXB4, KLF5, HNF1B, SOX9, SHOX, GSC2, CEBPD, BACH1, MSX2, VAX1, HNF1A, PHOX2B, IRF2, BACH2, VAX2, MAFK, NFE2, SOX2, BCL6, POU6F2, EMX1, DUXA, MIXL1, VENTX, EVX2, ELF4, ATF7, HOXD8, ISL2, GSC, MAF, HOXA7, FOSL2, PDX1, POU6F1, IRF9, ARGFX, UNCX, CEBPA, JUN, HOXB7, PHOX2A, ISX, FOS, ESX1, ONECUT2, JUND, NKX6-3, RELB, LHX9, PBX2, RHOXF1, KLF3, SOX12, HOXB5, SOX13, KLF4, CEBPE, IRF5, BCL6B, POU4F2, TEF, CREB1, HOXB8, HOXB6, ELF2, ALX3, SRY, PAX4, EN1, MAFG, RAX2, GBX2, KLF6, HOXC8, NKX6-2, LHX6, DPRX, MEOX1, HOXD3, ATF4, HOXC10, ZNF24, LBX1, HOXC4, REL, GATA5, MSX1, CREB3L1, POU4F3, VSX2, BARX1, DRGX, LBX2, HOXA6, MAFF, MEOX2, BSX, HOXC13, IRF4, GLI2, IRF8, EMX2, SOX8, GSX2, HESX1, TLX2, DLX6, MZF1, LMX1B, STAT1, NKX6-1, ELK1, ATF2, FEV, ELK3, HOXB2, NFIL3, SOX14, HLF, BATF3, LHX5, CREM, ETV3, HOXD4, BARX2, CUX1, JUNB, ATF3, CEBPB, RELA, LHX1, IRF7, FOSL1, PAX7, KLF2, LHX2, NFKB2, NFKB1, NOTO, DUX4, NFE2L1, CEBPG, SREBF2, VSX1, BATF, GSX1

Column: 44320_2025_140_MOESM18_ESM.xlsx-Sheet_1_-_EV16_differential_act-Unnamed_6
Genes (164): ATF3, SPI1, OVOL2, ERG, NEUROG2, KLF6, SNAI2, CREB1, ESRRA, NFKB2, THRB, BATF, TFE3, TFCP2, KLF3, KLF5, IKZF1, MEIS2, ERF, RXRB, ZNF382, ZBTB7A, NFE2L1, TFDP1, SP4, SPDEF, ETS1, ELK4, FOSL1, FEV, TCF7, TGIF2LX, RFX1, HAND2, FIGLA, ATOH7, ZIC4, MYCN, TGIF1, MYF6, FLI1, ZIC1, ARNT2, USF1, PKNOX1, TFEB, BACH1, PRDM4, SPIC, ELF5, NRL, RBPJ, JUNB, EBF3, ZBTB14, TCFL5, BATF3, SP3, PITX2, CTCF, MAFF, TGIF2, MITF, USF2, SOX10, NFATC3, ELF2, EHF, NEUROD1, MEIS3, TBR1, MAFA, ZNF24, YY2, SP8, TCF3, ELF1, DPRX, NR4A1, TGIF2LY, ELF4, EBF1, TCF7L2, TBX4, TFAP4, SPIB, KLF13, ETS2, SNAI3, BACH2, MYOD1, PPARD, JUND, LEF1, ELF3, ZBTB18, NFATC2, MSC, STAT1, KLF16, KLF10, KLF15, ETV4, HES1, RELB, EGR1, HINFP, NR2F2, TFEC, HES2, RFX3, MYC, NR2C2, KLF9, OVOL1, MZF1, JDP2, FOS, CEBPE, TCF7L1, NHLH1, NFE2, DMRT3, RFX5, ELK1, ETV5, RFX7, KLF2, NFKB1, EOMES, CEBPG, ETV2, RXRG, ZKSCAN5, NRF1, ZNF354C, SNAI1, NHLH2, FOSL2, NFATC4, PKNOX2, GABPA, KLF11, ZNF384, JUN, TWIST1, KLF4, ETV3, RFX2, SP9, MAFG, ETV6, KLF14, REL, ETV1, ZIC5, ELK3, MAFK, SP1, NFAT5, RELA, CEBPB, MYF5, NFATC1

Column: 44320_2025_140_MOESM19_ESM.xlsx-Sheet_1_-_EV17_differential_act-Unnamed_6
Genes (91): GMEB2, PDX1, NFIA, NKX2-3, GSX1, POU2F2, CDX4, TP53, GCM1, NR1I2, TFAP2B, HNF4A, HLF, NKX2-5, HNF4G, NKX2-2, SMAD5, NFIX, RORB, PLAGL2, HIC2, FOXA1, HOXA1, TEAD3, FOXD2, HOXC13, TFAP2C, BARX1, VAX2, SOX8, GSX2, HOXB2, NKX2-8, FOXE1, FOXC2, BARHL2, PBX2, HOXB6, PROX1, NFIL3, HOXB7, MSGN1, MEOX2, EVX1, GATA2, TEAD4, SOX14, HOXB8, HOXA5, ZBTB6, CDX1, IRF7, HOXB5, TP63, FOXD1, POU2F3, FOXB1, FOXO3, HOXC10, TEF, IRF9, PAX3, HOXA2, TEAD1, ZNF16, GATA6, HOXA6, SOX18, VAX1, FOXC1, DBP, EVX2, POU3F4, THAP1, ZNF449, HOXD3, GATA4, VEZF1, HOXC4, ISL2, DRGX, HOXD10, NFIC, SMAD3, GATA3, NFIB, TFAP2A, EMX1, RUNX3, FOXG1, ZNF136

Column: 44320_2025_140_MOESM20_ESM.xlsx-Sheet_1_-_EV18_differential_act-Unnamed_6
Genes (124): ESX1, NFIC, ISX, SOX4, SOX13, ELF3, SOX15, NFE2L1, FOXD1, NFIX, SRY, SOX21, HOXA6, HOXB5, RELA, FOSL2, HOXD8, HOXA2, RARA, NKX6-1, EMX1, HOXB2, NFIA, NOTO, GSX1, LHX6, HOXA5, ETV1, SOX14, ETV4, SPIB, SOX2, SIX1, IRF5, SIX2, GSX2, GBX1, JDP2, MEOX1, STAT3, RREB1, SHOX, PDX1, GATA5, NFE2, BATF, PRRX1, LBX2, TCF4, POU6F1, JUNB, DBP, GATA6, NR2C1, HOXB8, GATA4, HLTF, EHF, VEZF1, TCF3, REL, EVX2, MNX1, DLX6, FOXC2, VSX2, FOXG1, BACH1, GBX2, EVX1, IRF4, ZNF740, HOXD3, DLX5, BATF3, HOXA1, FOXD2, HNF1B, MYBL1, MAFK, SOX18, DRGX, GATA1, HOXB7, SNAI1, ELF1, EMX2, ARGFX, BACH2, FOS, LHX5, HOXC8, NFKB1, GATA3, VAX1, NKX6-2, SCRT1, HOXB3, GATA2, LMX1A, FOXO3, NFIB, STAT1, UNCX, FOSL1, GABPA, SCRT2, RAX2, SOX8, HOXA4, MEOX2, NFKB2, VSX1, HOXA7, ELF5, NR1H4, HIC2, NKX6-3, LBX1, SOX9, VAX2, POU6F2, FOXN3, JUND
